Paper: PMC4176955
Gene lists read by software from the paper's tables and supplementary files (Rummagene). Names were converted to human gene symbols, whatever the organism studied; row order is not kept.

Column: 11270_2014_Article_2114.nxml--Unnamed_1; 11270_2014_2114_MOESM2_ESM.csv--method
Caption: We presented a compilation of ammonia deposition velocities (Table **2**)  List of ammonia deposition velocities sorted by land use categoryMethodCTMLITINFAGMCHA + INFCHASUSREACTM + BIO
Genes (6): CBLIF, HSF4, IGFBP7, PHB2, TCFL5, TNFRSF10C
